Paper: PMC11524081
Source: Rummagene, which extracts columns of genes from supplementary tables. Genes are given as human symbols even where the study used another organism, and not in the table's order.

Column: 44276_2023_Article_20.nxml-Table_2-Gene
Genes (5): KRAS, PTEN, CTNNB1, PIK3CA, TP53

Column: 44276_2023_20_MOESM3_ESM.xlsx-Table_S3-Unnamed_5
Genes (11): FLT3, FBXW7, KRAS, ERBB4, PTEN, FGFR2, NRAS, CTNNB1, TP53, PIK3CA, APC

Column: 44276_2023_20_MOESM3_ESM.xlsx-Table_S4-Unnamed_5
Genes (6): FBXW7, KRAS, ERBB2, PIK3CA, TP53, PTEN

Column: 44276_2023_20_MOESM3_ESM.xlsx-Table_S5-Unnamed_5
Genes (8): NRAS, CTNNB1, FGFR2, ERBB4, TP53, PIK3CA, KRAS, PTEN

Column: 44276_2023_20_MOESM3_ESM.xlsx-Table_S6-Unnamed_5
Genes (11): KRAS, ERBB4, FBXW7, FGFR2, TP53, NRAS, CTNNB1, PTEN, APC, AKT1, PIK3CA

Column: 44276_2023_20_MOESM3_ESM.xlsx-Table_S8-Unnamed_6
Genes (6): PIK3CA, ATM, NOTCH1, FBXW7, CTNNB1, PTEN
